Source: Rummagene, which extracts columns of genes from supplementary tables. Genes are given as human symbols even where the study used another organism, and not in the table's order.

Genes (23): PRPH MAP2 GAD1 IL10 AIF1 SLC17A8 CCL2 DDHD2 PNPLA2 SLC17A6 APOE SLC17A7 ACAT1 SLC32A1 IL6 PPP1CA TREM2 DGAT1 SST P2RY12 TUBB3 GAD2 PLIN2
Column: pnas.2516103122.sapp.pdf-0-Gene

Paper: PMC12452947
